Paper: PMC10061880
Gene lists read by software from the paper's tables and supplementary files (Rummagene). Names were converted to human gene symbols, whatever the organism studied; row order is not kept.

Column: 12917_2023_3616_MOESM2_ESM.docx-1-Gene
Caption: were trisected for histology, total RNA extraction and total bacterial counts as previously described [**1**]  Additional file 2: Supplementary Table 1. Histopathological examination criteria for endometritis diagnosis. Supplementary Table 2. List of primers used for RT-qPCR analysis
Genes (12): ACTB, CALCA, CD34, GAPDH, IL10, IL1B, IL6, ITGB1, NT5E, PTPRC, THY1, TNFAIP3
